Source: Rummagene, which extracts columns of genes from supplementary tables. Genes are given as human symbols even where the study used another organism, and not in the table's order.

Genes (42): CDKN2C CXCL12 COL5A3 C1R TNFRSF10C GDF15 OLFML2B FUCA1 PARD6G TPX2 PSG2 TK1 PHGDH APOL6 TNFRSF10D H2BC12 ASPM MDM2 TENM3 TIGAR TOP2A DCBLD2 ANLN BIRC5 CDC20 KIF18B BTG2 DNAI3 TMPO HR H2AC6 KIFC1 WNT2 APLP1 C1QTNF1 GM2A KIF2C CYFIP2 CENPF SLC14A1 H2BC21 NUSAP1
Column: thnov08p4620.nxml--Genes
Caption: Table **1**  RNA sequencing analysis of senescent fibroblasts (RS or UVAiS) and controls (young or sham irradiated). Values indicate the averages of 3 independent cases of each cell and are presented as the Log2 ratio compared to the controls (p<0.05)APLP1BTG2C12orf5C1QTNF1CYFIP2DCBLD2FUCA1GDF15GM2AHIST1H2ACHIST1H2BKHIST2H2BELIF1MDM2MTRNR2L8PARD6GPSG2SLC14A1TNFRSF10CTNFRSF10DWDR63ANLNAPOL6ASPMBIRC5C1RCDC20CDKN2CCENPFCOL5A3SDF1HRKIF18BKIF2CKIFC1NUSAP1OLFML2BPHGDHTENM3TK1TMPOTOP2ATPX2WNT2

Paper: PMC6160768
